Paper: PMC10886822
Source: Rummagene, which extracts columns of genes from supplementary tables. Genes are given as human symbols even where the study used another organism, and not in the table's order.

Column: cells-13-00319.nxml-Table_1-Gene_Locus
Genes (15): ATM ATXN1 ATXN2 ATXN3 ATXN7 CACNA1A COQ8A FGF14 FMR1 FXN INPP5E KCNA1 RFC1 SACS TBP
